Paper: PMC12904179
Gene lists read by software from the paper's tables and supplementary files (Rummagene). Names were converted to human gene symbols, whatever the organism studied; row order is not kept.

Column: sciadv.ads7559_sm.pdf-42-At_or_near_gene
Genes (13): ZC3HC1, POM121C, APOE, HTT, HP, KCNK3, HLA-DQA1, LPA, MAGI3, ABO, LDLR, IGF2R, TMEM18
